Paper: PMC10984062
Source: Rummagene, which extracts columns of genes from supplementary tables. Genes are given as human symbols even where the study used another organism, and not in the table's order.

Column: nihpp-2024.03.15.24304216v1.nxml-Table_1-Upstream
Genes (9): DLG2 MCC MCPH1 NKAIN2 PHLPP1 PKIB RFTN1 RSU1 VRK2

Column: nihpp-2024.03.15.24304216v1.nxml-Table_1-Gene_Body
Genes (13): ACOT11 AMPH ASTN2 CTNNA2 GABRB3 KANK1 MTFR1 NRCAM PTPRM RBMS3 SLC12A7 SPON1 WDR7

Column: nihpp-2024.03.15.24304216v1.nxml-Table_1-Downstream
Genes (7): ADAMTS19 AHRR CNTNAP5 CSMD2 PCDH7 POR ZFPM2

Column: media-2.csv--Unnamed_0; media-2.csv--Control
Genes (1879): AAK1 ABAT ABCA10 ABCA13 ABCA5 ABCA7 ABCA9 ABCB1 ABCB5 ABCC1 ABCC11 ABCC12 ABCC2 ABCC4 ABCC6 ABCC9 ABCG1 ABCG2 ABCG8 ABHD17C ABHD6 ABI2 ABI3BP ABLIM1 ABR ABTB2 ABTB3 ACACB ACAN ACOT11 ACOX1 ACOXL ACTN2 ACTN4 ACYP2 ADAMTS14 ADAMTS17 ADAMTS19 ADAMTS2 ADAMTS20 ADAMTSL2 ADARB2 ADCK1 ADD2 ADGRB3 ADGRD1 ADGRE2 ADGRL2 ADGRL3 ADK ADORA1 ADORA3 ADPRHL1 AFAP1 AFF3 AFG2A AGAP1 AGBL1 AGBL3 AGBL4 AGMO AGR3 AGTPBP1 AHCYL2 AHDC1 AHNAK2 AHRR AIM2 AK5 AK8 AKAP13 AKAP6 AKR1D1 AKR1E2 ALCAM ALDH1A2 ALDH1L1 ALDH1L2 ALK ALLC ALPK1 ALS2 ALX4 AMFR AMPD3 AMPH ANGEL1 ANGPT1 ANGPT2 ANK2 ANK3 ANKDD1A ANKFN1 ANKLE2 ANKMY1 ANKRD12 ANKRD24 ANKRD30B ANKRD33B ANKS1B ANO1 ANO2 ANO3 ANO5 ANO7 ANO9 ANTXR2 ANXA2 ANXA9 AP3B1 APLP2 APOBEC3A ARAP2 ARB2A ARHGAP15 ARHGAP23 ARHGAP24 ARHGAP27 ARHGAP28 ARHGAP30 ARHGAP39 ARHGAP42 ARHGAP44 ARHGAP8 ARHGEF10 ARHGEF16 ARHGEF28 ARHGEF3 ARHGEF38 ARHGEF7 ARID1B ARID3A ARL15 ARPP21 ARRB1 ARSB ARSJ ART1 ASAP2 ASB5 ASIC2 ASTN1 ASTN2 ATF6 ATG10 ATG16L1 ATG5 ATP10A ATP11A ATP12A ATP13A4 ATP2C1 ATP5MG ATP6V0A1 ATP6V1B1 ATP8A2 ATP8B1 ATP8B4 ATP9B ATRN ATRNL1 ATXN1 AUTS2 AVEN AXDND1 AXIN1 B3GALT5 B4GALNT2 B4GALNT3 BACH2 BAIAP2 BAIAP2L1 BANK1 BANP BAZ2B BBX BCAS3 BCAS4 BCL11A BCL11B BCL2L14 BCL9 BEAN1 BET1L BICD1 BICRAL BLTP1 BMAL2 BMP7 BMPR2 BORCS5 BPIFB1 BRD1 BRINP1 BSN C10orf67 C11orf58 C12orf56 C13orf42 C14orf132 C16orf95 C1QBP C1orf141 C20orf96 C2CD3 C3orf70 C4orf50 C4orf51 C7orf33 CA10 CAAP1 CAB39L CABLES1 CACNA1A CACNA1B CACNA1C CACNA2D3 CACNB2 CACNB4 CACNG3 CACNG4 CADM1 CADM2 CADPS2 CALN1 CAMK1D CAMKK2 CAMKMT CAMSAP2 CAMTA1 CAPN11 CAPN7 CAPN8 CARD11 CASP5 CASP8 CASQ2 CASZ1 CATSPERE CAV3 CCBE1 CCDC102B CCDC122 CCDC146 CCDC148 CCDC170 CCDC178 CCDC32 CCDC38 CCDC59 CCDC6 CCDC7 CCDC73 CCDC77 CCDC85A CCDC91 CCN4 CCNG2 CCR3 CCSER1 CCT3 CD163L1 CD177 CD247 CD2AP CD36 CDC123 CDCP1 CDH12 CDH13 CDH18 CDH20 CDH23 CDH4 CDH7 CDH8 CDHR2 CDK14 CDK19 CDK5RAP2 CDYL CECR2 CELF4 CELSR1 CENPE CEP112 CEP128 CEP131 CEP164 CEP76 CEP85L CERS1 CERS3 CFAP20DC CFAP221 CFAP299 CFAP46 CFAP61 CFAP65 CFAP74 CFAP92 CFAP99 CFL1 CGNL1 CHCHD3 CHCHD6 CHGA CHKB CHL1 CHN2 CHODL CHORDC1 CHRM2 CHRM3 CHRM5 CHRNA4 CHRNA7 CHRNB4 CHST11 CHST15 CHST8 CHST9 CHSY3 CIT CLASP2 CLDN10 CLDN11 CLDN14 CLIP4 CLMN CLN8 CLNK CLSTN1 CLSTN2 CLTCL1 CMIP CNBD1 CNBD2 CNNM4 CNOT1 CNOT4 CNTN4 CNTN5 CNTN6 CNTNAP2 CNTNAP4 CNTNAP5 CNTRL COBL COG4 COG5 COL19A1 COL21A1 COL22A1 COL23A1 COL24A1 COL25A1 COL26A1 COL28A1 COL4A1 COL4A2 COL4A3 COL4A4 COL5A1 COL6A2 COL6A3 COL6A6 COMMD10 COPG2 COQ5 COQ8A CORO2B COX10 CPLX1 CPM CPNE4 CPT1C CR1L CRACR2A CREB3L2 CREB5 CRHR1 CSGALNACT1 CSMD1 CSMD2 CSMD3 CSNK1G1 CSRNP3 CSTPP1 CTIF CTNNA1 CTNNA2 CTNNA3 CTNND2 CTNS CTRB1 CTTNBP2 CUX1 CUX2 CYLC2 CYP1B1 CYP20A1 CYP4B1 CYP4F11 CYP7B1 DAB1 DAB2IP DACH1 DACT2 DAG1 DAGLB DAPK1 DCAF4 DCC DCDC1 DCDC2 DCDC2C DCLK1 DCLK2 DCT DCTN5 DDC DDX1 DDX23 DENND1A DGKB DGKG DGKH DGKI DHRS12 DHX37 DHX57 DHX8 DIAPH3 DIP2A DIP2C DIPK1C DIS3L2 DISC1 DKK2 DLC1 DLEC1 DLG1 DLG2 DLG5 DLGAP1 DLGAP2 DMGDH DMRT1 DMXL1 DNAAF9 DNAH10 DNAH14 DNAH17 DNAH2 DNAH6 DNAH7 DNAH8 DNAH9 DNAJC13 DNAJC25 DNAJC5 DNASE1 DNER DNMT3A DOCK1 DOCK10 DOCK2 DOCK3 DOCK4 DOCK5 DOCK8 DOK5 DOK7 DONSON DPP10 DPP4 DPP6 DPYD DPYS DPYSL3 DRC11 DSCAM DSCAML1 DTD1 DTNB DTNBP1 DYM DYNC2H1 DYNC2I1 DYSF E2F3 EBF1 EDARADD EFCAB6 EFNA5 EGF EGFR EGLN3 EHBP1 EHMT1 EIF2B3 EIF3B EIF3H EIF4G3 ELAVL2 ELMO1 ELOVL5 ELOVL7 EMCN EML1 EML6 ENOX1 ENPEP ENTREP2 EOGT EP400 EPHA3 EPHA4 EPHA7 EPHA8 EPHX1 EPM2A ERBB4 ERC1 ERC2 ERGIC1 ERMARD ERO1B ESM1 ESR1 ESRRB ESRRG ETFB ETS1 ETV6 EXOC2 EXOC3 EXOC4 EXOC6 EXPH5 EYA3 EYS EZR F10 F13A1 FAF1 FAIM2 FAM110B FAM114A1 FAM120B FAM13A FAM151A FAM161A FAM168A FAM171A1 FAM174B FAM184A FAM193A FAM20C FAM3B FAM53A FAM91A1 FANCC FAR2 FARP1 FAT1 FBLN7 FBRSL1 FBXL17 FBXO25 FBXO36 FBXW11 FCER2 FDX1 FER FERMT2 FGD4 FGF12 FGF14 FGF18 FGGY FHIP1A FHIT FHOD3 FLACC1 FLRT2 FLT1 FLT4 FMN1 FMN2 FMNL2 FNDC3A FNDC3B FOCAD FOXK2 FOXN3 FOXO1 FOXP1 FRAS1 FREM1 FRK FRMD3 FRMD4B FRMD6 FRS2 FSHR FSTL4 FSTL5 FTO FUT9 FXR2 FYB1 GABRA2 GABRA6 GABRB1 GABRB3 GABRG3 GABRR2 GAK GALC GALNT10 GALNT13 GALNT15 GALNT17 GALNT2 GALNT5 GALNT9 GALNTL6 GALR1 GAREM1 GARNL3 GAS6 GBE1 GC GCNT3 GDA GDAP1 GEN1 GFI1B GFRA1 GGT5 GINS1 GLB1 GLB1L2 GLDC GLDN GLI2 GLIS1 GLIS3 GLOD4 GLRA3 GLT1D1 GLYAT GMDS GMEB2 GNAL GNAT3 GNG12 GNG7 GNGT1 GOLGA3 GOLGA4 GPBP1 GPC1 GPC5 GPC6 GPR137B GPR139 GPR149 GPR158 GRB10 GREB1 GRHL1 GRHL2 GRIA1 GRIA4 GRID1 GRID2 GRIK1 GRIK2 GRIK3 GRIK4 GRIN2A GRIP1 GRK1 GRK5 GRM5 GRM7 GRM8 GRTP1 GSAP GSDMC GSE1 GSG1L GSN GTF2H5 GTPBP4 GUCY1A2 GXYLT1 HAGH HAVCR1 HCN1 HDAC4 HDAC9 HDHD5 HECW1 HELZ HERC1 HERC4 HEXB HGFAC HHAT HHIPL1 HIP1R HIVEP3 HMCN2 HMGB1 HMGCLL1 HNF4G HOMER1 HOXA3 HPCAL1 HPSE2 HS1BP3 HS3ST2 HS3ST4 HS3ST5 HSD17B11 HTT HUNK HYDIN ICA1 IFI16 IFNAR1 IFT140 IFT54 IGF2R IGSF21 IL23R IL32 IL33 IMMP2L IMPA2 IMPG1 INPP4B INPP5A INPP5B INPP5D INSYN2B IPCEF1 IPO11 IPO7 IQCE IQCJ-SCHIP1 IQGAP2 IQSEC1 IQSEC3 IRAG1 IRAG2 IRF4 IRS2 ITGA1 ITGA2B ITGA6 ITGA9 ITGB2 ITIH5 ITPK1 ITPR1 ITPR2 ITSN2 IYD JAKMIP1 JAKMIP3 JARID2 JPH1 JPH2 JPH3 KALRN KANK1 KANSL1 KAT2B KATNAL2 KATNIP KAZN KCNA2 KCNAB1 KCNAB2 KCNB2 KCNE1 KCNH7 KCNH8 KCNIP1 KCNIP4 KCNJ16 KCNJ6 KCNK10 KCNK13 KCNK2 KCNK9 KCNMA1 KCNMB2 KCNN2 KCNQ5 KCNS3 KCNT1 KCTD16 KCTD8 KDM3B KDM4B KDM4C KDM5A KDM7A KHDRBS2 KHDRBS3 KIAA0319 KIAA0753 KIAA0825 KIAA1217 KIAA1549 KIAA1671 KIAA1958 KIF13A KIF17 KIF18A KIF1A KIF21A KIF25 KIF26A KIF26B KIF5B KIF5C KIF6 KIRREL3 KLF12 KLHL1 KLHL23 KLHL29 KLHL8 KPNA3 KSR2 L3MBTL4 LAMA1 LAMA4 LAMB1 LAMP1 LANCL2 LAPTM4B LARGE1 LAT2 LDB2 LDLRAD4 LEPR LGALS1 LGMN LGR5 LGR6 LHFPL3 LHFPL6 LHPP LILRB1 LILRB4 LIMD1 LIN28B LINGO1 LINGO2 LIPG LLGL2 LMNTD1 LMO7 LMOD1 LMTK1 LMX1B LNPEP LNX1 LOXHD1 LPA LPGAT1 LPIN2 LPP LRBA LRCH1 LRFN2 LRIG1 LRMDA LRP1B LRP5 LRP8 LRRC27 LRRC3B LRRC4C LRRC7 LRRC74A LRRFIP1 LRRK2 LRRTM3 LRRTM4 LRWD1 LSAMP LSG1 LSP1 LTBP1 LTBP2 LTBP4 LUZP2 LY75 LYN LYRM4 LYVE1 LZTR1 MACF1 MACROD2 MAD1L1 MAGI2 MAL2 MALRD1 MAML2 MAN1B1 MAN2B2 MAP2 MAP3K20 MAP3K5 MAP4 MAP4K1 MAP4K3 MAPK10 MAPK9 MAPKAP1 MAPKAPK5 MAPT MARCHF1 MARCHF10 MARCO MAST2 MAST4 MATN2 MBOAT1 MBP MCC MCF2L MCF2L2 MCMBP MCOLN2 MCPH1 MCTP1 MCUB MDGA1 MEAK7 MECOM MED12L MED13 MED15 MEGF9 MEIKIN MEMO1 MERTK METAP1D METTL15 METTL16 METTL24 METTL8 MFAP3 MFAP3L MGAM MGAM2 MGAT4A MGAT4C MGAT5 MGAT5B MICAL2 MICAL3 MINAR1 MIPOL1 MITF MKLN1 MKX MLC1 MLIP MLLT3 MME MMP24 MMP24OS MMP26 MOB3A MORN1 MOV10L1 MOXD1 MPP7 MPPED2 MROH2A MRPL19 MRPL23 MRPL37 MRPS22 MRS2 MSH3 MSR1 MTA3 MTCL1 MTERF1 MTFR1 MTHFD1L MTOR MTSS1 MTUS2 MUC1 MUC3A MUSK MVB12B MYBPC2 MYCBP2 MYH14 MYO16 MYO1D MYO1F MYO3A MYO3B MYO5A MYO5B MYO7A MYO9B MYOM2 MYRIP MYT1 MYT1L NAALAD2 NAALADL2 NACC2 NALCN NALF1 NAV3 NBEA NCALD NCAM1 NCAM2 NCAPD3 NCAPG2 NCEH1 NCKAP5 NCOA1 NCOA6 NCOR2 NDC80 NDST3 NDST4 NDUFA10 NDUFAF2 NDUFV3 NECTIN1 NEDD4L NEDD9 NEGR1 NEIL2 NEK1 NEK11 NELL1 NELL2 NETO1 NFAM1 NFATC1 NFATC2 NFIB NGEF NHSL1 NID1 NID2 NINL NIPAL1 NKAIN2 NKAIN3 NLGN1 NLRC5 NLRP11 NLRP12 NLRP2 NLRP4 NLRP7 NLRP8 NMT1 NOL4L NOP14 NOPCHAP1 NOS1 NOS3 NOX4 NPAS3 NPSR1 NRAP NRCAM NRG1 NRG3 NRIP1 NRP1 NRXN1 NRXN3 NSD1 NSG1 NSG2 NSL1 NSUN6 NTM NTN1 NTN4 NTNG1 NTRK2 NTS NTSR1 NUB1 NUBPL NUP107 NUP93 NUP98 NXPE4 NXPH1 NYAP2 OPCML OPRM1 OSBP2 OSBPL10 OSBPL1A OSBPL5 OTOF OTUB1 OTUD7A OVOL2 OXR1 OXTR P2RX6 P2RX7 P3H2 PACRG PACSIN2 PAH PAK2 PAK5 PALLD PALM2AKAP2 PAPLN PAPPA2 PAQR5 PARD3 PARD3B PARP12 PARP8 PARVB PATJ PAWR PAX5 PAX7 PAX8 PCBP3 PCCA PCDH15 PCDH7 PCDH9 PCDHA1 PCED1B PCGF3 PCLO PCSK1 PCSK5 PCSK6 PDCD6 PDE10A PDE11A PDE4B PDE4D PDE4DIP PDE6B PDE7B PDE8A PDE8B PDE9A PDGFD PDP1 PDS5B PDSS2 PDXDC1 PDZD2 PDZRN3 PDZRN4 PEAK1 PEPD PER2 PERM1 PES1 PEX5L PFKFB3 PFKP PGAP4 PGBD5 PGCKA1 PHACTR1 PHACTR3 PHACTR4 PHF14 PHF20 PHF21B PHKB PHLPP1 PHRF1 PHTF1 PHTF2 PIAS1 PID1 PIEZO2 PIGN PIGU PIK3C2G PIK3CA PIN1 PINX1 PIP4K2A PIP5K1C PITPNC1 PKD1L3 PKD2L1 PKHD1 PKIB PLA2G10 PLA2G4A PLCB1 PLCB4 PLCG2 PLCH1 PLCH2 PLCL1 PLCXD2 PLD5 PLEKHA7 PLEKHB2 PLEKHG4B PLPP3 PLPP4 PLPPR1 PLSCR2 PLXDC2 PLXNA4 PMP22 PNLIPRP3 POFUT2 POLN POLR1D POR PPARD PPARGC1A PPARGC1B PPFIA2 PPFIBP2 PPM1A PPM1L PPP1R1C PPP1R3A PPP2R2B PPP2R2C PPP2R2D PPP2R5C PPP2R5E PPP3CA PPP4R2 PPP6R2 PRB2 PRDM15 PRDM16 PRDM5 PRELID2 PRICKLE2 PRIM2 PRIMA1 PRKACB PRKAG2 PRKAR1B PRKCA PRKCB PRKD1 PRKG1 PRKG2 PRKN PRMT8 PROCR PRR5L PRUNE2 PSD3 PSEN1 PSMD13 PSMG2 PTCHD3 PTDSS2 PTGER3 PTGFR PTGS1 PTH2R PTP4A2 PTPN13 PTPN2 PTPN4 PTPRD PTPRG PTPRH PTPRK PTPRM PTPRN2 PTPRO PTPRQ PTPRR PTPRT PTPRZ1 PXDN PXDNL PYGL PYY QTGAL QTMAN RAB11FIP4 RAB27A RAB2A RAB31 RAB3C RAB40B RAD18 RADIL RANBP17 RANBP9 RAP1A RAP1GAP2 RAPGEF2 RAPGEF4 RARB RASA3 RASGEF1A RASGEF1B RASGEF1C RASGRF2 RASGRP3 RASSF3 RBBP8NL RBFOX1 RBFOX3 RBL1 RBM19 RBM28 RBMS3 RBPJ RBPMS RC3H2 RCAN1 RCN1 RDH13 REDIC1 RERE RFC5 RFLNA RFTN1 RFX2 RFX3 RFX8 RGL1 RGPD4 RGS12 RGS22 RGS6 RGS7 RHOH RIMBP2 RIMS1 RIMS2 RIPOR3 RIT2 RMDN2 RMI2 RNASE11 RNASE12 RNF111 RNF130 RNF150 RNF152 RNF169 RNF175 RNF212 RNF213 RNF214 RNF4 RNFT2 RNGTT ROBO1 ROBO2 ROCK1 ROR2 RORA RP1 RPA3 RPGRIP1 RPH3A RPH3AL RPL28 RPS6KA2 RPS6KA5 RPS9 RPTOR RRBP1 RSRC1 RSU1 RTEL1 RTN1 RTN4RL1 RUBCN RUFY4 RUNX1 RXFP1 RYR2 SAP30L SART1 SASH1 SBF2 SBK2 SCAMP1 SCARA5 SCARB1 SCFD2 SCG5 SCGB1A1 SCMH1 SCN11A SCN8A SCN9A SCOC SCUBE1 SDC3 SDCCAG8 SDK1 SDK2 SEC14L1 SEC14L3 SEL1L3 SEM1 SEMA3A SEMA3E SEMA4D SEMA5A SENP1 SEPTIN14 SEPTIN8 SEPTIN9 SESTD1 SF3A1 SFMBT1 SFT2D1 SGCD SGCZ SGIP1 SGPP2 SGSM1 SGSM2 SH2D4A SH3BGRL2 SH3BP2 SH3BP4 SH3D19 SH3GL2 SH3GL3 SH3PXD2A SH3PXD2B SH3RF3 SH3TC1 SH3YL1 SHANK2 SHANK3 SHISA6 SHISA9 SHISAL1 SIPA1L2 SIPA1L3 SKAP2 SKI SKP2 SLAIN2 SLC10A6 SLC10A7 SLC12A7 SLC12A8 SLC13A3 SLC14A2 SLC16A14 SLC1A7 SLC22A1 SLC22A10 SLC22A23 SLC22A6 SLC24A2 SLC24A3 SLC25A12 SLC25A26 SLC27A5 SLC27A6 SLC28A1 SLC2A14 SLC2A5 SLC2A9 SLC30A8 SLC35D4 SLC35F1 SLC35F3 SLC35F4 SLC38A10 SLC39A10 SLC39A11 SLC39A12 SLC39A9 SLC43A2 SLC44A1 SLC44A2 SLC44A5 SLC45A4 SLC49A4 SLC4A10 SLC5A12 SLC6A13 SLC6A6 SLC7A14 SLC7A4 SLC8A1 SLC9A3 SLC9A9 SLC9D1 SLCO2B1 SLCO3A1 SLCO5A1 SLF2 SLIT1 SLIT2 SLIT3 SLMAP SLX4IP SMAD9 SMAP2 SMARCA2 SMC6 SMCO1 SMIM12 SMIM14 SMIM31 SMOC1 SMOC2 SMTNL2 SMURF1 SMYD3 SNPH SNRPN SNTB2 SNTG1 SNTG2 SNX16 SNX25 SNX29 SNX30 SNX31 SNX9 SOAT1 SORBS2 SORCS1 SORCS2 SORL1 SOS2 SOX5 SOX6 SP140 SPAAR SPAG16 SPATA13 SPATA6 SPIC SPMIP11 SPMIP2 SPNS3 SPOCK3 SPON1 SPPL2B SPPL3 SPRED2 SPSB1 SPTBN1 SPTLC2 SRBD1 SRGAP1 SSH1 SSH2 SSUH2 ST18 ST3GAL3 ST6GAL1 ST6GALNAC3 ST6GALNAC5 ST8SIA1 STAG1 STARD13 STARD5 STAT3 STAU2 STIM1 STK24 STK32B STK32C STK33 STMN4 STOML3 STON2 STOX1 STOX2 STPG4 STRBP STRN3 STX2 STX8 STXBP3 STXBP4 STXBP5L SUCLG2 SUGCT SUGP1 SULF2 SULT4A1 SUMF1 SV2C SVEP1 SVIL SWAP70 SYN3 SYNE1 SYNE2 SYNJ1 SYNPR SYT1 SYT9 SYTL3 TAF3 TAF4 TAF5L TAFA1 TAFA2 TAFA5 TAS1R1 TBC1D1 TBC1D14 TBC1D16 TBC1D2 TBC1D22A TBC1D5 TBC1D8 TBCA TBCD TBL1XR1 TBX1 TBX15 TBXAS1 TCAIM TCEA2 TCERG1L TCF20 TCF4 TCN1 TEAD1 TECTA TEKTL1 TENM2 TENM3 TENM4 TENT5A TERT TET2 TEX29 TEX36 TFAP2D TFB1M TFB2M TFCP2L1 TFDP2 THADA THSD4 THSD7A THSD7B TIAM2 TJP1 TLN2 TMCC1 TMEM114 TMEM117 TMEM132B TMEM132C TMEM132D TMEM135 TMEM161B TMEM163 TMEM165 TMEM170B TMEM179 TMEM181 TMEM184B TMEM200A TMEM266 TMEM51 TMEM63C TMEM67 TMEM87B TMIGD3 TMPRSS15 TMPRSS2 TMPRSS6 TMPRSS9 TMTC1 TMTC2 TNC TNFRSF8 TNR TNRC6A TNRC6C TNS1 TNS3 TP63 TPCN2 TPD52 TPD52L1 TPH1 TPK1 TPO TPR TPRG1 TRABD2A TRAPPC11 TRAPPC12 TRAPPC8 TRAPPC9 TRARG1 TRDN TRERF1 TRHDE TRIM37 TRIM58 TRIO TRIQK TRPC6 TRPM3 TRPM8 TRPV3 TRPV4 TSEN2 TSHZ1 TSHZ2 TSNARE1 TSPAN9 TTC28 TTC33 TTC34 TTC39C TTC7B TTI1 TTLL11 TTLL8 TULP4 TUSC3 TYW1B UBE2E1 UBE2E2 UBE2U UBE2V2 UBE3A UBE4B UBR1 UBR3 UEVLD UGGT1 ULK4 UMAD1 UMODL1 UNC13A UNC13C UNC5A UNC5B UNC5C UNC5D UROC1 USH1C USH2A USP12 USP13 USP40 USP47 USP7 USP8 UTRN UVRAG UVSSA VAPB VAV2 VGLL4 VIPR2 VPS13A VPS13D VPS16 VPS53 VPS8 VRK2 VTI1A WDFY3 WDPCP WDR25 WDR33 WDR64 WDR7 WDR86 WFS1 WIPF1 WIPI1 WNK1 WNK2 WNT5B WNT9B WRAP73 WSCD1 WWC1 WWOX XKR4 XKR6 XRRA1 XXYLT1 YEATS2 YLPM1 YWHAE YY1 ZAN ZBED4 ZBTB16 ZBTB20 ZBTB46 ZBTB7C ZC3H7A ZCCHC2 ZCCHC24 ZDHHC14 ZDHHC2 ZDHHC7 ZEB2 ZFAND3 ZFAT ZFPM2 ZFR2 ZFYVE28 ZFYVE9 ZG16B ZMAT4 ZNF318 ZNF385B ZNF385D ZNF407 ZNF423 ZNF490 ZNF516 ZNF521 ZNF532 ZNF577 ZNF584 ZNF609 ZNF611 ZNF618 ZNF652 ZNF665 ZNF667 ZNF682 ZNF709 ZNF787 ZNF804B ZNF827 ZNF83 ZNF888 ZNF98 ZPBP ZSCAN5A ZSWIM5 ZSWIM6
